Source: Rummagene, which extracts columns of genes from supplementary tables. Genes are given as human symbols even where the study used another organism, and not in the table's order.

Genes (10): CDK1 CREBBP GRB2 HCK LCP2 LYN PTPN6 SYK VAV1 WAS
Column: ijmm-38-04-1170.nxml--Subgroup_1
Caption: not shown. The top 10 hub nodes in the 4 subgroups are presented in **Table II**  Top 10 hub nodes in the 4 PPI networks from the 4 subgroupsNameSRCYWHAGCDK1CHD3ATN1CREBBPHTTSYKEP300EWSR1

Genes (10): BRCA1 CDK1 CREBBP GRB2 HCK LYN MCM7 PCNA PTPN6 SYK
Column: ijmm-38-04-1170.nxml--Subgroup_3
Caption: not shown. The top 10 hub nodes in the 4 subgroups are presented in **Table II**  Top 10 hub nodes in the 4 PPI networks from the 4 subgroupsNameSRCYWHAGCDK1CHD3ATN1CREBBPHTTSYKEP300EWSR1

Genes (9): CDK1 CREBBP GRB2 HCK LYN PCNA PTPN6 SYK VAV1
Column: ijmm-38-04-1170.nxml--Unnamed_4
Caption: not shown. The top 10 hub nodes in the 4 subgroups are presented in **Table II**  Top 10 hub nodes in the 4 PPI networks from the 4 subgroupsNameSRCYWHAGCDK1CHD3ATN1CREBBPHTTSYKEP300EWSR1

Genes (10): ATN1 CDK1 CHD3 CREBBP EP300 EWSR1 HTT SRC SYK YWHAG
Column: ijmm-38-04-1170.nxml--Unnamed_6
Caption: not shown. The top 10 hub nodes in the 4 subgroups are presented in **Table II**  Top 10 hub nodes in the 4 PPI networks from the 4 subgroupsNameSRCYWHAGCDK1CHD3ATN1CREBBPHTTSYKEP300EWSR1

Paper: PMC5029949
